Source: Rummagene, which extracts columns of genes from supplementary tables. Genes are given as human symbols even where the study used another organism, and not in the table's order.

Genes (1922): NDST1, MTTP, HAND2, ITGAM, CREB3, SSC5D, KCNT2, DBNDD2, USP51, EPHB3, KCNN1, GMFG, DCAF12, HLA-DRB1, TOX, PCSK2, PBLD, GOLGA3, CHAC1, NEFL, COL14A1, SERP2, ZBTB12, B2M, TMEM74, MNX1, GAL3ST1, RAMP1, STC1, MICAL1, ZNF442, SLC6A9, RECK, NFATC2, CHN1, STOML2, KCNK15, HELB, GBGT1, TMSB15A, WT1, TGM5, FCER1G, RPS6, CALCRL, MTMR7, LINGO2, WDR72, RAB8B, WNT5A, APPBP2, SEMA4G, DTNB, LFNG, CFD, CIB2, HOXC5, SHQ1, DGAT2, PLA2G6, FJX1, DTNA, IGFBP4, ADRA2C, CD37, VNN1, SCUBE1, CHADL, SLIT2, ADAM9, NNMT, CCDC62, C11orf96, IFI44L, ZNF677, STAMBPL1, EPHB1, LSAMP, MERTK, AK9, IER3, PI15, ZCWPW1, DZIP1, ZNF621, SDC1, NETO2, PCDH7, MMP9, DIRAS1, FYB1, DSEL, CIMIP2C, DSG2, NME1-NME2, RIPPLY2, MMP24, GBX2, BTBD16, PPM1L, HLA-DQB1, POLN, ZFP69, PPT2, GLDC, ZNF891, TTC39B, CRYAB, LUM, PYCARD, HOXD13, CD22, SLC6A6, SLAMF9, GDNF, SLC16A7, ENDOV, SEMA5A, IRF9, ZNF610, HDX, PCSK6, VASH1, FGFBP3, ENC1, NEIL1, LDB3, UCN2, DISP2, CCSER1, CPVL, CXADR, MRC2, MED12L, MORC4, DYRK1B, CGGBP1, FRMPD1, H2AC15, TMEM71, ODF2, MAN1C1, PLEK2, CD79B, CHST1, WFDC2, ZNF486, EPHA8, METRNL, NFIL3, ACKR1, ITGA11, TAFA2, COLEC12, DDO, HSD17B14, SLCO4A1, EME1, TMOD1, NCR3LG1, PPP2R2B, IL10RA, SAMD5, PDE9A, TRPV4, TM7SF2, NEUROG2, ARHGAP20, ART3, TNFRSF11A, ACAN, ARHGAP30, FLVCR2, CSTB, HLA-DOA, DCHS2, PRKG1, IL12RB1, ZNF32, IFT74, VASH2, TNFSF12, PAX6, CD96, ZNF681, VAV3, FOXF1, COL5A3, CCDC136, SH3BP4, KIF21A, ANKRD18A, ADM5, ERICH3, HLF, GAGE13, IGFBP2, ARHGAP11A, SH2D4A, RPH3A, MTFMT, NRGN, FZD8, GLMP, TMEM63C, TESK1, CHFR, HBEGF, APOLD1, NRCAM, B3GALT4, USP9Y, GPR158, ARHGAP29, ZNF69, LUZP2, DAZ4, GBP4, NDUFB9, AMIGO1, CDKN1C, EPHA4, ARSI, JAK2, THBS3, ABCA1, SCCPDH, MPPED2, UNC13D, PTGS2, GCNT4, FBLN5, GGN, UBAP1L, FDCSP, MAL, OLFML2B, HOXB3, BAALC, CCDC88C, NR2F2, SRCIN1, SPRY4, FAM133A, FNDC4, CLSTN3, CFAP210, FBXL13, PCDHB13, GABRA5, ABCB5, CCDC163, PRNP, THRB, MIMS2, ODAD3, SLC35F2, ALCAM, RASL10B, QSOX2, DYSF, ARMCX2, FXYD6, NEK11, ZNF106, B4GALNT4, ZSWIM5, PUM3, STON2, HOXD1, LPAR2, PRDX2, ZNF853, MYORG, PDGFA, PSORS1C1, PCDHB15, TBCEL, ID2, NPTX1, AMPH, OR7A5, PROX1, TMCC3, ACO1, SDSL, CENPA, SNTB1, PRCD, PKDCC, FOXD1, SYCE2, NTN4, IKZF2, NOD1, UBE2B, PDE11A, FBXO16, MARCHF10, ZFP28, C12orf75, KCNK13, GADD45B, FKBP11, NDN, CALHM6, KRT8, GNG11, SAXO2, PAK1, IL22RA1, SCRG1, RIC1, ZNF718, HLA-DMB, LBX2, APC2, SLC44A5, ZNF311, FDX1, UBA3, G0S2, PLPPR1, ADAP1, KCNMB4, LRP3, CFAP68, RAB42, PRELP, SFRP1, UBASH3B, GTF3C5, MAP3K9, IFNLR1, TRO, CLDN14, OSGIN1, CDH7, ANGPT1, FAM43A, GOLPH3L, PDGFRL, NEDD8-MDP1, SCN9A, ACSM3, CDH3, CLGN, TIE1, TF, SLCO2B1, TMEM200C, MSRA, VGF, STXBP2, KBTBD11, HPCAL1, MTURN, DIXDC1, LAMA1, PPM1M, SALL2, SH3RF2, CRACR2A, TP53INP2, RIMKLA, MVD, CCDC170, C2orf72, GATD1, GPSM3, FGF12, RBM24, ZNF709, AKR1E2, SEMA4D, RBM11, AVPR2, CATSPERT, TMEM163, CELSR1, PPARG, CASP10, IGSF11, FGD6, GRIP1, TRPC3, CACNA1D, KIF7, UHRF2, SORL1, SPOCD1, ATP1A3, ANKH, SOX8, RPS6KC1, SPINT1, PTPRZ1, GDF7, REL, MYLK, ANO3, ADGRV1, TNFRSF6B, PCSK7, CRTAC1, PKNOX2, ZNF503, F2R, RANBP6, CLCN4, CEP15, PRAME, ABL2, HOOK1, GRAP2, GNE, H2BC3, ZMYND15, DECR1, MFAP2, ASPNAT, XYLT1, COL16A1, NR2F1, APLP1, STAT2, ADRA2A, HTR7, SLIT3, RPP25, PDK2, WDR46, PSAT1, MAGEA2, ANKRD36B, PCDHB10, SNAI2, HOXD10, LAMC1, PHB1, POMC, CASP9, PPP1R9B, SLITRK6, EXTL3, PCOLCE, MEGF10, NMRK1, MRPS28, SLC15A3, HSPG2, GDPD5, KCNK5, ADAM21, DEPTOR, SYN3, TP73, BTC, DAB2IP, PRICKLE2, NEXN, MAGEA2B, ME1, CACNA1G, SLC9A8, PRR5L, ZNF10, BDNF, PGBD2, H3-7, KLHL13, SLC38A3, KIAA0319, RGS20, GHR, FKBP10, FABP3, SLFN5, CDC42EP5, KIF5C, TGFBR3L, FSTL1, FGFR4, SIN3A, ZNF66, CKMT1A, ATOX1, RAPGEF4, LHFPL4, SPATA13, SH3BP5, DIPK1C, FAM221A, SRSF12, IQCE, SNAPC3, GBA2, MAPT, PHETA2, MGAM2, MUC7, PTMS, ZNF132, MAP3K21, ACTBL2, KIT, MCF2L, GXYLT1, ZMAT4, MPP2, LAMP3, SAPCD1, EHD3, P2RY12, NXN, BCL6, HRH1, LGI3, CSRNP1, COL7A1, EDEM3, CHRFAM7A, COMTD1, PCTP, FIBCD1, DUSP15, CHST14, BMP7, PRUNE2, HFE, TRIM7, NTNG1, OSBP2, PLPPR3, CEP112, ZNF91, CCDC169, LBH, GPR161, FLI1, MCTP2, IGFBP5, NPTXR, GALNT12, HOMER2, SLC25A22, MVP, ADAMTS17, BMERB1, B3GALT2, SYT17, CD74, BCAS4, BLID, MFGE8, NR1H4, CST1, SCUBE3, SIGLEC15, ONECUT1, PALM, RAB6B, TMSB4X, GATD3, DKK1, CCDC88B, PLPP5, USP2, SHISA2, LAPTM5, LANCL3, LCP1, KRT27, RAB39B, LURAP1L, HSD3B7, RAB13, PCSK1, COPZ2, ANKRD29, CYB5A, STXBP6, OGDHL, CCN1, IFITM10, FGF14, MCIDAS, SERINC5, PTCH2, PAPSS2, FAM241A, GATA4, PODXL, DALRD3, IRAK4, FBXW8, ITGA9, PTGES, PLCD4, ZNF654, DAB1, TNFAIP2, FAM180B, TLE2, TMEM200B, TDRP, PYGL, FKBP7, FANCG, LOC102723996, HR, ZC3HAV1L, UNC80, SLC16A6, FZD1, JAG1, PSD, RHOJ, NTM, RGPD5, LIMA1, ABHD17C, ANO4, DNER, ERLIN2, RAB11FIP5, DUSP2, ZNF726, HLA-DPB1, ITPR1, NOTCH1, POU6F1, NFATC4, MMP11, PRR7, GLB1L, TLX2, NIBAN1, APAF1, NEB, ZCCHC18, MECP2, PSTK, SNX33, CADM3, ABCC2, PRRX1, HS6ST2, SLC12A7, AIM2, CCDC110, ZNF443, CCDC80, PIP5K1B, AMPD3, PTGER3, ZSCAN23, AXIN2, STEAP2, MTAP, EVA1B, HAS2, ADRB1, SLC38A1, TMEM145, ADRA1B, GJB2, FOCAD, DDAH1, KDM5B, ADAMTSL4, GABRG3, CKMT1B, F2RL1, LAYN, COL22A1, NID1, TIMP2, ZNF558, HECW2, SPATA20, MAGEA6, LHX9, TRIL, TRIB1, DEF6, DPP4, PKIB, RUNX2, SHANK1, AMH, CCNA1, SUPT20H, QSOX1, FBXO43, SH2D3A, FBXL6, MCUB, DCTN3, BOK, BEX4, ELAVL3, FARP2, KRT81, CDS1, CYP39A1, SNRPN, RORB, ZNF84, TUSC3, AFF2, TINCR, ADSS1, MARK1, PDGFD, ATOSB, COL9A3, RUMY4, CSPG4, KLHL9, EGR3, PPP1R3G, PKD1L1, RPRD1A, HYAL1, ETS2, BOC, MAP1LC3A, TFEB, PGAP4, ANKRD31, SBK1, SNN, TMC7, TRPM8, RNF144B, IKBIP, RIBC2, COX11, LRRC49, IL1B, PKIA, DACT1, DDIT4, HTR2B, TMEM204, ZYG11A, KCNS1, MAGEA3, LRATD2, CCDC15, COL10A1, NKX3-1, MYEOV, RTN4RL2, GAGE12F, HSPA2, IL2RB, GAGE12G, SLC7A4, HLA-DQA1, KIF21B, ZNF441, DGKE, PRY, DAZ2, GRM5, CXXC5, RIGI, HLA-DQA2, TPRG1, MEX3A, SUCLG2, FMNL1, LDHC, PLPP1, CDCA7L, COL4A5, GALC, HCN2, NALF1, MMP2, CGREF1, DYNC2LI1, STK32B, LRRC4B, GSTO2, GLRB, HTRA1, SIRAL1, SEC24D, CD70, MEIOC, EEF1A2, DLG4, CASP6, PSCA, INHBA, KCNJ13, OAS2, MAGEA12, IFT46, ARHGEF5, RAB3C, ZNF396, SMC5, DENND4C, TFAP2C, MTMR10, SMIM45, GPX3, CEP126, LEPR, TCEA3, FEZ1, EFHC1, PAPLN, NUDT11, ROBO2, LYZ, DYNLT2B, MIDN, CMBL, EPB41L1, ADGRL3, FGFBP2, SLC47A1, CAND2, NAV2, GNAZ, NGFR, CD55, BAHCC1, TRPA1, CTCFL, CST7, DUSP1, SLC7A11, TRIM46, CRLF2, TSPAN33, ADAMTS16, GLI2, BEND7, SPOP, COCH, MAGEL2, GFPT2, VPS11, SLC24A2, DNAJB5, LYPD8, KRT80, SNUPN, FAM161A, DLGAP1, TUBB2A, COL28A1, PTPN9, NOD2, SUSD5, ACY3, SDC3, CLDN4, HMSD, MCF2L2, VLDLR, GUCY1B1, IL11, S1PR5, SLC37A4, ZNF563, ABCA6, SETBP1, FAM167B, CHMP2B, TMEM266, IDNK, CAVIN4, COL18A1, FGF7, RAD9B, SACK1G, MLIP, KCNA2, ABI3BP, ZNF585B, VPS13A, USP21, RNF26, EPHX4, PLB1, CFAP418, MYO1E, PSTPIP2, FABP7, AIF1L, H2BC26, FBXO2, VAMP8, ABCG4, FAM174B, CLEC2D, FGFR3, SPPL2A, RBMS2, CEACAM1, SOCS3, RUNDC3B, ZNF736, PPP1R15A, CERS6, VCP, FAM20C, KCNG4, ALDH1A2, HACD4, ZNF607, LIFR, ETV7, ANXA9, HES4, SMAD6, FST, FAM81A, SLAMF1, SLC1A1, AVPR1A, HLA-DMA, F11R, GAA, NALCN, KLF10, ACTG2, TDG, VWCE, TM4SF19, SLC29A3, CYP51A1, CAMK2N2, P2RX5, IL15RA, TLR2, LRP2, S1PR3, SDHD, ALK, SLC16A5, TMEM38A, PRDM13, PITX2, ZBED6, ZNF583, SORBS1, GASK1A, FAM219A, CHPF, ADAM15, FXYD3, ASPRV1, FZD7, ARRB1, BEX1, THBD, PLBD1, IGF2, MILR1, PTGER4, TLN1, EFCAB13, ZNG1F, CTAGE15, MAP7D2, FOXO1, ARL17B, NRN1, HMGA1, ALG9, HHIP, ST8SIA6, PLAA, FOXD3, GAS6, SERPINE1, CORO2B, DDX25, HYKK, CLDN20, DLAT, KIF13B, ANP32E, BCL9L, FSTL4, EFHD1, SERPINA1, DNAH9, MEF2D, PROSER2, FHIT, MAGI1, PDK4, CA14, PDLIM4, SH3BGRL2, JUN, PDE7A, CTSD, GPR19, SYNE3, ADAMTS9, GRTP1, KCNJ8, VSIR, GAPDHS, JCAD, RGS1, CCDC8, GPRC5B, GIPC3, ZNF257, NDRG2, KCNMA1, SYT6, PTPRB, PRAC2, LINGO1, TMEM171, CNIH2, RHBDF2, CD34, CENATAC, MMACHC, SLC39A12, GPR173, SH2D2A, GRID2, AMPD2, ACP5, DHRS1, AUH, CYTL1, PLAC1, NDRG1, FSCN1, FAT3, NMT2, SLC45A3, SLC26A2, ATP9A, PIH1D2, SCN8A, SLC4A11, PROM1, OPRK1, ZNF799, ZIC2, CTXND1, RBMS3, SHISAL1, SLFN13, NRG2, PSMD6, SESN3, MSI1, DUSP9, GP1BB, NEURL1B, CYP1B1, MAMDC2, FRMD8, CDC42EP1, CFH, ITK, MANBA, THAP2, BRSK2, SRGAP3, CIAO2A, TMEM108, XKR8, IL18R1, PLPP7, DUSP23, NTRK1, LRRC75B, MT1F, P3R3URF-PIK3R3, TMEM47, BCR, C9orf85, AGRN, SYCP2, TPBG, ADAMTS4, EI24, CD300LF, NR5A2, ITIH5, MECOM, BCO2, MICU3, AS3MT, MOB3B, XKR3, LRRC75A, PRKCH, EN1, TCIM, WDR49, MAP10, CAAP1, MARCHF3, RNF152, MAGED4, TRPM3, NKX2-4, MARCKSL1, MAST4, ZNF415, CYP7B1, OLIG1, H2AX, SCARA3, LOXL4, TNFRSF21, CH25H, SCUBE2, SLC5A6, ZNF704, LRRC34, TMEM263, IGSF10, SLC43A2, VOPP1, KLHL29, RASGEF1C, MACC1, SLC35E4, MEF2C, NAV3, SGPP1, DHRS2, MAPDA, KCNC3, COL6A1, CXCL1, INO80C, CCDC69, ARHGEF4, C1QL1, HLA-DRB5, EOGT, ATP8A2, AP3B2, TSPAN3, B4GALT3, TSPAN7, FCGRT, FZD2, H2BC6, CDH13, PITPNM2, AMMECR1L, OBSCN, SEPTIN3, WNK3, FBLL1, MCMDC2, RDX, S100A4, C3orf80, LGI2, EGFLAM, MS4A7, TMEFF1, VGLL3, PGCKA1, CXCL8, BMP8B, SCN2A, CSRP2, ARHGEF6, ABHD12B, EFHC2, NR4A3, APOC2, NKAIN1, ARHGAP6, UNC5B, FAM156B, MGP, CCDC181, PAG1, AHRR, GREB1L, FRZB, NKAIN4, GANC, FMN1, IL16, CADM1, PCDHB9, MSC, MMP24OS, NR0B1, TAF7L, NUAK2, LRRC73, ENTREP1, GFRA1, PCDHB12, ZNF382, FSD1, AZGP1, PIP5KL1, ZNF689, TEAD2, APOL1, GSTA4, PCDHB16, FSTL5, ZNF114, RHBDL3, YPEL2, OLFML2A, CRYBG1, ZKSCAN7, SLCO5A1, FKBP14, GATM, GPR65, ANKEF1, ZNF892, EGFR, DYRK3, MICA, TZMP1, FBXL16, PIAS3, TLX3, SYT1, BSN, HSBP1L1, CFAP61, PRODH, LOX, CCDC74A, ACSL6, DPH6, CTNNA2, NKX2-3, GRAMD1B, MEIS3, MYLK3, HSPB8, LRRC46, C1S, KHDC1, OIP5, CBX4, ALDH1A3, CPNE7, SYNGR1, KCNN3, SOCS2, GALNT5, S100A16, TMCO4, RBPMS2, VEZT, RELL2, TLE3, ZNF285, NIPSNAP3A, EML2, ZNF883, CCDC180, PRDM11, RBP7, MAFB, OGFOD3, TRPM4, HNF4G, RASD2, TP53I11, HCN1, RAB20, NOL6, COL4A3, SIM2, ENTPD4, TTLL6, PLCL2, ITGA10, TLN2, ARG2, STAT6, TCN1, CFAP54, CNR1, IL1R2, PABPC4L, ITIH6, EGFL8, SLC16A2, GSTM1, TRERF1, NKX1-2, ST6GALNAC5, NKD1, DCLK1, GXYLT2, FECH, ZNF706, ZFYVE16, KIFC2, UAP1, FOXF2, CYB5R2, PRLR, PRKX, GPR143, ADAM8, LTBP4, DMKN, RNF10, RFESD, EPHX2, SKIDA1, HEY1, MYCT1, PRIMA1, DSE, WDR89, ZIK1, PPARGC1A, CDC37L1, TOX2, TYRP1, UNC13B, PTPRG, MINDY2, IGFBP3, ELAVL2, LPCAT2, S100A3, C14orf132, CD46, ITPKB, FAIM, JHY, SLC12A2, EMID1, SLC9A7, CXCL12, BMP6, ANKRD53, CYP27C1, SRRM3, FBLIM1, WNT10B, TLR5, CKAP4, PIERCE1, ACSBG1, FILIP1, VWA5A, COL6A2, NSMCE3, SLC35B1, GPR27, PHF21B, WHRN, MMP16, CDH11, PLA2G4A, FUT1, PEBP4, RDH8, CMPK2, ADGRG6, BDKRB2, OCA2, BTN3A1, FAT2, PYGO1, DAPK2, PLEKHA2, PPP1R26, HSF2BP, EIF4EBP1, CACNA1E, KCNJ12, EGF, TBC1D4, SLC24A4, SIAH3, ST6GALNAC1, NHS, ZFPM2, CYP19A1, EFNB2, KIAA1671, MICALL2, ITGA7, FAM163A, CXCL3, TYRO3, SCAMP5, ARHGEF35, SARDH, COL6A3, SLC35F1, SLC44A3, DCDC2, CHMP5, PFDN2, STXBP5L, RASA4B, CHST7, CSRNP3, DNAH7, TMEM42, HEATR6, FAM169A, CCDC61, ITGB2, FRMD3, MAF, GPM6A, HLA-DPA1, MET, SLC23A2, FBXO36, ZNF620, LMBR1L, ZDHHC2, SRR, ATP10A, HOXB4, CHEK1, GPD1, STX11, ANXA3, NKAIN3, SKIL, TEC, LRRC8E, CCND1, NBEAL2, IGFBP7, MICB, JAKMIP2, SEC31B, SPSB4, VXN, GBA1, COL13A1, MGAM, PTRH1, VSTM2L, SQOR, UBE4A, B3GNT9, APTX, RHOB, SERPINB8, CLDN1, CSAG1, FAM184B, TNRC6C, RPL7A, SVEP1, EYA4, NAT16, HOXD11, ERBB4, ACSF2, ARMCX4, IL24, MAP4K1, PPM1N, MYH14, SLC29A2, SEC61G, PTP4A3, LIPE, MRAP2, MR1, ROBO4, RBM14-RBM4, ACER2, MYOM2, RNLS, ACTG1, SRC, PNMA2, LRSAM1, EMC10, C2CD4D, ZNF862, POU3F1, EMB, EFNA3, AGMAT, DMRT2, HOXA10, TFAP2E, PRSS33, ZNF804A, ANKMY2, KCNIP2, PPIP5K1, PPIL6, SCARA5, SNAP25, C8orf48, SHB, DTX1, ANKRD20A1, C1QL4, VAX1, PEX6, CAPN14, NUDT7, SKA2, EMX2, PIANP, RHOU, LRRIQ1, TBC1D30, SLC16A4, DLX6, DLG3, DHRS3, DNAI3, HDHD3, LIN7A, ADAMTS1, B4GALNT1, GRM1, NPW, TRAF1, SLC5A3, NQO1, SHC3, MTSS1, SLC29A4, RSPH9, RAB39A, MROH8, HPCAL4, ZNF630, RNASET2, F2RL2, CTSH, ZNF71, SUGCT, SLC10A4, NUDT2, KSR1, ADCY3, INSM1, NRP2, CST2, LPAR1, PTX3, BCAT1, NT5DC3, CENPV, C3orf49, GIMAP2, RNF128, AGMO, ZNF154, B3GALT1, MCRIP1, LDHAL6A, REEP1, LACC1, TNFSF13B, ARHGEF9, ANK3, FRMD4A, ZBTB7B, FAM13C, CATSPER1, NCAM1, NINJ1, SDC2, BMF, TRIM61, FBXO41, EMILIN2, RAB3D, ISG15, CEBPB, SERPINB2, BEX2, IKBKE, EFR3B, DLL3, WNK2, MYL6, SNAI3, APOBEC3G, CXCL16, KCNE4, SLC8A1, ZNF536, SOBP, JTB, GUCY1A2, SAMD14, PPIC, GFRA3, MEF2A, SV2C, SEMA6C, LONRF3, ANKRD40, DNAH12, IL4R, TRIM6, TSPOAP1, MGAT5B, NLGN4Y, NFASC, PLCG2, DNALI1, FAR2, PAEP, SIGMAR1, BICC1, IMP3, SGK3, KDR, HVCN1, RASGRP3, DENND2D, MGAT3, SSH1, FREM1, TIGD7, IFI44, ST8SIA2, PPP4R4, ALDH1L2, SEPTIN5, GSTT2, B9D2, KCNG1, PCDHB8, AP1G2, CDR2L, GALNT18, KAT2B, H1-0, CLDN11, ZNF232, PCDHB11, CDCP1, PTN, MSRB3, RASD1, ZFP82, ITGAX, PLAUR, SMIM1, CPA2, THSD4, HOXB7, PLEKHG5, GLIPR2, SLC30A4, RASGEF1B, LRMDA, MATCAP2, MED30, SMARCA2, IL1R1, SLC17A6, EXTL1, GSDME, CHIC1, OLIG2, EDNRA, IL12A, ZEB1, OPRD1, UCP2, ZW10, SDK2, CFAP20DC, C11orf71, FLNB, LAT2, PSMD5, NHLRC1, IFITM1, SYP, MESP1, HEPACAM, TGFBI, MYRF, RAB3IP, ACOT12, ZNF44, NMNAT2, PLAAT4, GOLGA7B, LRRC3, KDM4C, SYTL2, STRA6, SULT1C2, PDZD4, EVA1A, PARP6, INAFM2, C3orf38, MATN2, TRIM9, STX1A, NBPF11, TCF4, GAGE1, GRK3, PTPN3, HDGFL3, PCDHB2, UROC1, P3H1, BMAL2, PPP2R5E, NDST3, PSIP1, GPR4, ABITRAM, CLK2, SLX1B, ENOX1, NKX6-1, C1QTNF1, QDPR, PIK3R5, NRP1, RTP4, SLCO3A1, DNAJC12, ZNF724, CA9, SELENOP, SPACA6, GPR85, FNDC11, CIITA, P4HTM, FHL1, PRDM8, C9orf72, TOX3, MAFF, SHC4, GCNT1, CHRNA6, ITGBL1, A2M, MPZ, IFI27L2, TSLP, PCDH1, AKAP19, RBM18, MAPK8IP2, SEMA3C, SERPINI1, SERPINA5, IL21R, ZNF695, NKX3-2, CDC42EP3, PHOSPHO1, DAGLA, CEP170, MAP2K6, RTBDN, TMEM220, CDK5R1, CCDC3, NFIB, DOCK8, ZNF140, ENTPD7, PBXIP1, TGFA, RIMS2, DDAH2, SYTL4, TERT, RTL8B, TMEM178B, BEAN1, LAT, PARM1, CHMP4A, RFX3, SLC41A3, PPM1D, NRG1, MAGED4B, PPP1R9A, INHBB, IMPG2, EBF1, MAN2C1, SMARCD3, CFAP298-TCP10L, CTSK, NLRP1, CALHM5, PAX9, GATA2, BNC2, CLDN16, HMBOX1, PPP2R2A, ID3, POU4F1, SPAG16, FBLN1, DOK6, INTS6L, EPB41L4A, TRANK1, OASL, NKX2-2, SCG3, CTTNBP2, RAPGEF5, GPR55, ANKRD34B, B4GALT1, CNDP1, ZNF391, PREX1, ZBTB34, RTN1, ZNF185, SPATA17, CRIM1, CLUL1, APCDD1, PAFAH1B2, ZNRF1, TFPI2, ZMYND12, PEX11G, IGSF9, IQGAP2, ATP6V0A4, MMD, STARD8, PCDHGA11, PADI2, PDLIM3, RERG, MROH6, NCKAP5, B3GALNT1, PPP1R14C, KLHDC8A, DCHS1, IL1A, GAREM2, PMEPA1, KCNQ3, DNAJA1, THBS4, BATF, FAM78B, FAM171A1, MCAM, RILP, GPC6, FCHO1, KRABD3, TNFSF15, ZNF354C, GRIN2B, SPRED3, GDF15, RGS7, HS1BP3, HEXD, KLHL6, RIPOR2, SEMA4A, CDK14, CYB561A3, MAGEH1, RCCD1, FHIP1A, CARD10, HLA-DRA, TNS1, CYGB, DLX4, IDH3A, KLHL14, SIMC1, SLAIN1, TOPORS, DCLK2, UBE2E2, MCOLN3, FABP5, COX19, CTF1, ELOVL3, OPLAH, WDR31
Column: 41598_2021_2803_MOESM3_ESM.xlsx-Table_S3-Unnamed_9
Caption: VGP primary melanoma when compared to the metastatic parental cell line NTF2 low (Table **S3**)  Supplementary Table S3

Genes (438): CACNA1H, LAMA5, DENND2C, TNFRSF6B, SCUBE2, ATF3, HDX, SETBP1, OLFML3, PRRX2, ZNF287, CBS, PKIB, BCAN, SEMA3G, KLHL13, IL1A, FDCSP, NEIL1, SLC19A3, APOE, PRODH, MGAM2, NLGN4Y, IL6R, VCAN, CORO2A, ACP5, TINCR, RASD2, FNDC11, LBH, OPLAH, IL18R1, MAST1, SCRN1, GRK3, TSPAN15, GABRA5, MRAP2, EMB, BAALC, GPRIN3, RGS1, YPEL1, ATP2A3, IRF1, ZNF816-ZNF321P, NSG1, SCML2, FOXJ1, PRELP, SORBS2, SRRM3, TRIL, PCDHB6, CDH3, LPAR1, SVEP1, CYGB, ZNF804A, IFI27, PHF24, INHBA, CPVL, RAPGEF4, CRACR2A, EGR1, MARK1, ZNF285, ENPP4, RASGEF1B, MAL, PCLO, THBD, SLAMF9, LRRC4B, ZNF626, MAGED4B, PDGFD, TCIM, GPR63, NOTCH3, B3GNT3, CYP26A1, ARL14, BMP5, NELL2, PMEL, CIB2, HDGFL3, MGAT4A, FNDC4, PKIA, FCGRT, ACOT11, GUCY1A2, STS, PADI2, DCHS1, OAS1, MUC7, FOXD1, MAP7, EGR2, ZNF347, ZNF91, PODXL, BCR, FAM167B, APOD, RAB3C, LRRC8E, PRDX2, ITGA9, AR, ZNF558, EXTL1, TRIM22, DZIP1, RTBDN, PCOLCE, RIMS3, IMPG2, FKBP1B, KIAA1671, TAFA3, TNS1, ARFGEF3, FOSB, IGFBP3, MAGI1, CDH1, MMP11, NPR1, EPAS1, DNM1, CHL1, ZNF256, CYTL1, NR5A2, SUSD5, KIT, ZIK1, OLIG2, ZBTB8B, PAPSS2, CHSY3, CTXND1, CCL5, NANOS1, MERTK, TMEM154, COL22A1, HMCN1, ADAP1, PURG, TP63, PDE9A, PGCKA1, ME1, SORL1, RAMP1, ENTHD1, GAPDHS, GALNT13, GARNL3, MIPOL1, ABCA9, JUP, PIK3R5, MLIP, SLC7A8, FOXP2, TYRP1, NCAM1, CRYAB, COL19A1, FGF5, GPR4, JAK3, TSLP, STEAP1, GREM2, ALK, PRDM7, LGI3, VAMP5, RIBC2, CXCR4, FSTL1, CLCN4, SPINT1, MLANA, SDCCAG8, NHS, ZNF695, P3H2, PLA1A, CDK14, CACNA1E, SLC17A6, CLGN, PTP4A3, RAB17, PTPRZ1, ADAMTS15, GATA6, KIAA1614, FSCN1, BRICD5, CCN2, ADAM11, JUN, ADAMTSL4, GEM, MX2, DENND2D, CYB5R2, ZNF483, LIMS2, RSAD2, ISG15, SLC4A3, TMC8, ZNF85, ACTG2, TF, WNK4, RNF128, CACNB4, CA2, TBC1D30, SH3BGRL2, LRRN4CL, BTC, ZIC2, NUP210, CEP126, SEPTIN5, TNK1, FOS, ZNF493, GBGT1, MECOM, GATA4, CX3CL1, EYA4, SLC9A9, ZNF501, CRLF2, FSTL5, C1S, ABCB1, OXGR1, RDH8, PDLIM4, DMKN, LAMP3, TSPAN7, COL14A1, GRIP1, FRMPD1, WNT5A, CNR1, IFIT3, FAM47E-STBD1, MAGED4, KCNN2, JAKMIP2, PCDHB4, ATP8A2, MFAP2, CTSK, FAM184A, CUBN, HYAL1, TIE1, IL17RD, COBL, TCN1, H2AC15, GPR37, TDRP, WIPF3, CMPK2, PALM, GAL3ST1, NTN4, PLXNC1, OLFM2, DUSP9, PREX1, HMSD, SLC22A17, ZEB1, GDNF, XAF1, ZNF521, PRKX, LMF1, LRRC34, COL8A2, AGPAT4, LIN28B, GAGE12F, LYST, SERPINB2, PTGS2, SOX8, CCN5, STRA6, RFTN2, DHRS2, ZFP90, PSG4, SLC35F1, TNNI3, ADAMTS4, CST1, KCNJ8, GIPC3, OBSCN, PI15, OASL, CCDC149, WNK3, IFIT2, LTBP2, PRRT4, OLFML2A, ZFP69, IFI44L, NEU4, ITIH6, ADSS1, FNDC10, AHNAK2, IDO1, PRKAA2, APOC1, TRPM1, CHIC1, TMEM150C, RBBP8NL, CORO2B, PLCL1, OAS2, SCML4, RBP7, EVA1A, PCDH7, GALNT18, MXRA8, TLE2, CSF2RA, CCDC120, C3orf18, ADGRG2, CECR2, ASPA, MGLL, ARHGAP29, SERPINF1, TTC28, CERS6, KIAA1549, ATOX1, CCDC88C, MUC19, STEAP2, CCDC169, ITGB2, PERM1, ABCG1, SLC24A5, ZIC5, GRM5, FILIP1, NFKBIB, CNTN1, NR4A2, EFHD1, EPHA8, PRKG1, KCNK6, COL25A1, CKMT1B, VAV3, ANK3, NETO2, SNAI3, GAGE12G, TSPAN10, NDN, CDR2L, ATP10A, LYNX1, A2M, NDRG1, PIP5K1B, PRCD, RNF175, DDIT3, TRO, DENND2A, KCTD11, GAGE13, FBLN7, WNK2, GALNT5, ZNF724, C2CD4D, SLC40A1, SHROOM3, FBLN5, TRIM63, GLI2, SEPTIN3, POU4F1, NEB, IGFBP2, HOXD1, LYN, NRP1, SELENBP1, AS3MT, KLHDC8A, TMEFF1, AIM2, NFATC2, UBD, TGIF2-RAB5IF, LRATD1, TC2N, ADCY1, MPP4, NRG1
Column: 41598_2021_2803_MOESM1_ESM.xlsx-Table_S1-Unnamed_9
Caption: samples each of NTF2 low and NTF2 high dox + cells. Also see Table **S1**  Supplementary Table S1

Genes (328): TRIL, SUSD5, OBSCN, TSLP, WNK2, POU3F1, FNDC4, IMPG2, HDGFL3, SLC35F1, ITGBL1, MUC7, ZNF724, TSPAN7, RAMP1, OAS2, CDK14, IRS4, PADI2, AIM2, ABCA6, LRRC4B, AVPR2, DIPK1C, CCDC169, GJB2, PSCA, MMP11, CIB2, PCDH7, SLC40A1, FAM171A1, HDX, SEPTIN5, FAM169A, MRAP2, NDN, IFI44L, RIBC2, VAMP8, SRRM3, HVCN1, ZEB1, LPAR1, KIF21B, TMEM74, STEAP2, SPINT1, CTXND1, NHS, SYT17, FAM184A, SNAI3, SLAMF9, ANK3, CRYAB, RAB11FIP5, ZNF853, GRM5, GRAP2, ZIC5, DZIP1, GDNF, CORO2B, KLHL13, KCNIP2, GAS6, SOX8, ZIC2, TCN1, ZNF799, PRDX2, VAV3, NEIL1, FILIP1, FGFBP2, GAPDHS, CRACR2A, NYAP1, CMPK2, MAGEA12, GAGE12G, CPVL, ZNF804A, ZIK1, ITGA10, THBD, WNK3, PAPSS2, TIE1, FCGRT, FBLN5, INHBA, MAGED4B, BCR, NRP1, EGR2, MARK1, ANKRD20A1, PTPRZ1, MECOM, MAL, FNDC11, CYP19A1, HYAL1, ADSS1, PTP4A3, DAB1, OLFML2A, TRO, ATP8A2, PTGS2, EYA4, PKIB, DUSP9, LDB3, FAM167B, GALNT18, PTGER1, CCDC8, ACTG2, CNIH2, CACNA1E, CRLF2, ADAMTSL4, SIM2, OPLAH, SLC24A2, ALK, CYB5R2, ITIH6, BEX2, POU4F1, SRGAP3, TLE2, STRA6, PDE9A, MERTK, PRKG1, DAZ2, WNT10B, ADAP1, ZNF695, PRKX, TINCR, CEP126, ANKEF1, STS, PALM, ISG15, GBGT1, GLI2, TYRP1, LAT, AR, NR5A2, ME1, IGFBP3, RASGEF1B, CLCN4, TMEM200C, MAGI1, MAP7, H2AC15, EXTL1, IL1A, SEMA4D, COL4A5, EVA1A, ADAMTS4, EPHA8, SCUBE2, CTSK, GPR4, ZNF285, TBC1D30, IL18R1, RAB3C, BAALC, EMB, EFHD1, PREX1, LGI3, ZNF626, LHFPL4, GALNT5, DHRS2, RASA4B, GABRA5, ATP10A, CDH3, OLIG2, PIK3R5, MAGEA3, PCOLCE, BMERB1, RASD2, NLGN4Y, C1S, COLEC12, PI15, NEDD8-MDP1, ATOX1, NCAM1, GUCY1A2, SETBP1, TCIM, CYTL1, BTC, A2M, COL22A1, DMKN, ARHGAP29, PDGFD, JUN, GAGE13, MIPOL1, RDH8, ACP5, FRMPD1, GAL3ST1, CYGB, MFAP2, GPC6, C2CD4D, ITGA9, EPHX2, C1QL1, PDLIM4, TGM5, CDR2L, GAGE1, LBH, CERS6, SEPTIN3, ABCC2, NTN4, TDRP, ITGB2, GRK3, SNAP25, NOS1AP, ZNF736, GATA4, HOXD1, GAGE12F, NEFL, CNR1, PGCKA1, CKMT1B, NELL2, ZNF883, MGAM2, SORL1, GRIP1, GIPC3, MLIP, ZFP69, KCNJ8, CMBL, TMEM63C, SLC17A6, FSTL1, CCDC88C, JAKMIP2, PODXL, STC2, PRCD, PHF24, SERPINB2, DENND2D, TF, NKX2-3, KLHDC8A, GNAZ, TRIM6, LRP2, SLC38A1, ABCG5, NALF1, IGFBP2, GALNT13, LRRC34, SVEP1, LRRC8E, PKIA, RTBDN, ZNF91, RAPGEF4, RGS1, CLGN, NETO2, DDIT4L, DOCK2, ZNF816-ZNF321P, ZNF630, ANKRD18A, GFPT2, RNF128, RBP7, FSCN1, FSTL5, COL14A1, CHIC1, ZNF558, KIT, NRG1, DCHS1, BEND7, PSG4, PLCL2, COL7A1, AS3MT, NLRP1, S100A3, PLAGL1, SH3BGRL2, KIAA1671, HMSD, FOXD1, GABRG3, PRELP, LAMP3, NDRG1, EPHB3, PIP5K1B, NEB, WNT5A
Column: 41598_2021_2803_MOESM4_ESM.docx-0-Ensembl_ID
Caption: also differentially expressed comparing NTF2 low to VGP primary melanoma (Fig. 7C and Table **S4**)  Supplementary Table S4

Genes (330): GABRA5, DZIP1, RAB11FIP5, SLC40A1, CHIC1, PAPSS2, COL14A1, KIAA1671, CCDC169, AS3MT, FSCN1, IGFBP2, CDR2L, CKMT1B, ME1, EFHD1, OLFML2A, GPC6, PRDX2, CLGN, MRAP2, KIT, FGFBP2, HDX, CRACR2A, ANKRD18A, LRRC8E, RNF128, LRP2, DDIT4L, NEDD8-MDP1, S100A3, GPR4, CNIH2, EPHA8, IFI44L, ADAP1, TCIM, GAPDHS, BCR, SEPTIN5, PDLIM4, SORL1, FRMPD1, FAM184A, ACP5, NLGN4Y, ITGBL1, NALF1, PADI2, TF, CRYAB, ISG15, GRAP2, ZNF804A, PRCD, WNK2, PTPRZ1, GDNF, A2M, TINCR, ZIC5, BEX2, LAT, NOS1AP, ATOX1, NR5A2, HDGFL3, PGCKA1, SNAP25, CYP19A1, AVPR2, RASA4B, STRA6, STC2, SLC24A2, TMEM200C, SRCIN1, COL4A5, ITIH6, ADAMTSL4, GAS6, NCAM1, C1QL1, KLHL13, SRGAP3, VAV3, HOXD1, IRS4, POU3F1, LHFPL4, RAPGEF4, GABRG3, TYRP1, GBGT1, GAGE1, ZNF558, LBH, GAGE12G, ANKRD20A1, LGI3, RASGEF1B, JAKMIP2, SIM2, SLC17A6, PIK3R5, ZEB1, CPVL, LRRC34, CDH3, SUSD5, PSG4, FCGRT, DCHS1, POU4F1, GALNT18, CHN2, GIPC3, CACNA1E, NKX2-3, PTGER1, LDB3, RIBC2, ADSS1, FSTL5, C1S, NLRP1, GRIP1, ZIC2, CEP126, GRM5, DENND2D, ATP8A2, DMKN, PLCL2, SH3BGRL2, RAMP1, KCNJ8, ZNF799, GLI2, FAM171A1, ITGA10, IL1A, FOXD1, CYB5R2, ABCA6, THBD, PREX1, CYGB, TGM5, ZNF816-ZNF321P, DOCK2, HMSD, VAMP8, TRO, CNR1, ZNF724, COL22A1, TSLP, TDRP, INHBA, CERS6, SLC35F1, TSPAN7, OLIG2, OPLAH, ZNF853, DAB1, RTBDN, WNT5A, LAMP3, PDE9A, IMPG2, MARK1, RDH8, STS, PHF24, NYAP1, NEIL1, ACTG2, FBLN5, ZIK1, TBC1D30, SOX8, SETBP1, MAL, SCUBE2, PKIB, CRLF2, TRIL, NEB, PRELP, FILIP1, MUC7, FAM167B, GJB2, LRRC4B, NELL2, ZNF285, CMPK2, ATP10A, ZNF630, ITGB2, NDRG1, GRK3, SRRM3, PALM, ZNF91, FAM169A, IL18R1, TMEM74, CCDC8, H2AC15, MAGEA3, SPINT1, EXTL1, TRIM6, COLEC12, CORO2B, SLC38A1, ZNF736, EVA1A, MLIP, OAS2, RASD2, STEAP2, GALNT5, MFAP2, TIE1, EPHX2, ITGA9, MIPOL1, FNDC4, MECOM, PTGS2, BMERB1, PSCA, SNAI3, CIB2, GUCY1A2, SYT17, WNK3, CLCN4, ARHGAP29, PCDH7, MMP11, LPAR1, SEMA4D, PODXL, TCN1, SEPTIN3, WNT10B, GAGE12F, MAGI1, MAGEA12, EMB, ZNF626, MGAM2, HVCN1, DIPK1C, FNDC11, CDK14, CTSK, NRP1, GALNT13, BEND7, ANKEF1, GAL3ST1, DAZ2, RGS1, ALK, OBSCN, BTC, NRG1, CCDC88C, NDN, CYTL1, SLAMF9, KIF21B, BAALC, COL7A1, HYAL1, AIM2, NTN4, NETO2, ZFP69, PCOLCE, DHRS2, PIP5K1B, CTXND1, KLHDC8A, ADAMTS4, ZNF695, SVEP1, PI15, ABCG5, DUSP9, GFPT2, RAB3C, RBP7, MAP7, EPHB3, NEFL, PDGFD, GATA4, PKIA, TLE2, PRKX, MAGED4B, KCNIP2, EGR2, NHS, C2CD4D, PTP4A3, ABCC2, GNAZ, SERPINB2, PRKG1, MERTK, CMBL, ZNF883, PLAGL1, JUN, ANK3, TMEM63C, IGFBP3, EYA4, GAGE13, FSTL1, AR
Column: 41598_2021_2803_MOESM4_ESM.docx-0-Gene_ID
Caption: also differentially expressed comparing NTF2 low to VGP primary melanoma (Fig. 7C and Table **S4**)  Supplementary Table S4

Paper: PMC8654834
